Gene lists read by software from the paper's tables and supplementary files (Rummagene). Names were converted to human gene symbols, whatever the organism studied; row order is not kept.

Genes (7): IL6, IL10, VEGFA, ICAM1, IL4, EGF, SELE
Column: 1477-7827-8-124.nxml--Parameter
Caption: patients with diabetic retinopathy which may consequently stimulate endothelial cells and trigger neovascularisation [Table **1**]  Cytokines, growth factors and adhesion molecules involved in diabetic retinopathy*TNF-αIL-1αIL-1βIL-4IL-6IL-8IL-10VEGFEGFICAM-1VCAM-1E-selectin

Paper: PMC2972296
